Paper: PMC4351513
Gene lists read by software from the paper's tables and supplementary files (Rummagene). Names were converted to human gene symbols, whatever the organism studied; row order is not kept.

Column: srep08829-s1.xls-SNP_ACC_23518476_add_cnv-Unnamed_3
Caption: Supplementary InformationSupplementary Table S1
Genes (367): ABCC4, ABCC6, ABCF1, ABHD17B, ACTRT2, ADAM33, ADAT1, AFG3L2, AGAP3, AGL, AKAP12, AKIRIN1, AKNA, ALDH3B1, ALG13, ALPK2, ANKMY1, ANKRD11, ANKRD13D, ANKRD31, ANKRD36, ANKRD36B, ANP32E, ANPEP, APCDD1, APCDD1L, ARK2N, ASB2, ASPHD2, ATAD3B, ATP10B, ATP11A, B4GALNT1, BACH1, BCR, BDKRB1, BICRAL, BIVM-ERCC5, BMPR1B, BRCA2, C17orf107, CACNB2, CARD14, CATSPERZ, CCDC102B, CCDC14, CCDC171, CCDC74B, CCR9, CD300LF, CD46, CDCP2, CDHR5, CELA3B, CEP170B, CFAP251, CFAP44, CFAP58, CFAP74, CGB7, CHMP1A, CHN1, CKMT2, CLDN16, CLDN9, CMYA5, COL4A4, CR2, CRAT, CRTC1, CT47B1, CTNND2, CTSA, CYP4F8, CYSLTR2, DCP1A, DEFA1, DEFB132, DGKI, DNAH17, DNAH3, DNAI7, DRICH1, DYNC1LI1, EFCAB6, EFR3A, EHD2, ELL2, EP300, ERN1, ETV3L, EVC2, EXD3, FADS1, FAM216B, FAM90A1, FAT1, FAT3, FAT4, FCGBP, FERD3L, FFAR1, FILIP1, FILIP1L, FMNL2, FOXD4L1, FRG1, FRG2, FRG2C, FRMD1, FUT2, GAPDH, GBGT1, GBP3, GDPD5, GJA4, GLT8D2, GNRHR, GP1BA, GRK7, GSE1, HBG1, HEATR1, HECW2, HEMGN, HGFAC, HHIP, HIP1, HLA-DPB1, HLA-DRB1, HS3ST3B1, HSD17B3, HSPA8, HTR1A, HYDIN, ICAM5, IDH3G, IGSF3, IL17RD, IL33R, IL5, ILK, IQCN, ITGA8, ITGB2, ITIH5, JMY, JRK, KCNJ18, KCTD3, KHDC4, KIAA0319L, KIF9, KIR2DL3, KIR2DS4, KIR3DL1, KIR3DL3, KIRREL2, KMT5A, KNL1, KRTAP13-2, KRTAP5-4, LAMA4, LAMC1, LARP1B, LATS2, LBR, LGALS9C, LIG4, LILRB3, LILRB4, LIPE, LMO7, LOXL1, LVRN, LY75, MAP2K3, MAP3K14, MAP3K2, MAP4, MGA, MGAM, MGAT1, MICA, MLLT10, MMP12, MRPL18, MTOR, MUC12, MUC13, MUC15, MUC4, MUC5B, MUS81, MYH2, MYO18B, MYO5B, NCF4, NDUFA7, NDUFB7, NEFL, NEK9, NEMF, NFE2L3, NFKB1, NLRP8, NOP58, NOTCH1, NOVA1, NPAP1, NPC1, NPNT, NPSR1, NR0B1, OAZ1, OBSCN, OPN1MW, OR14A16, OR2T29, OR2T33, OR2T5, OR51E1, OR5L1, OR7C2, PAFAH1B3, PALM2AKAP2, PAPPA, PARL, PBRM1, PCDH11X, PCDH17, PDLIM7, PDSS2, PER3, PHF20L1, PHF8, PHTF2, PIWIL2, PKDREJ, PLEKHA4, PODN, POTEF, PPEF2, PPIC, PPL, PRICKLE1, PRICKLE4, PRR21, PSIP1, PSPN, RASAL3, RBMXL3, RECQL5, RFX7, RIOK2, RNASEH2B, RNF111, ROR2, RPL3L, RTL1, RWDD2B, RXFP1, SACK1C, SAMSN1, SCN1A, SEBOX, SETD1B, SETD2, SGMS1, SHC1, SKI, SLC22A14, SLC23A1, SLC28A1, SLC35G2, SLC39A4, SLC41A3, SLC5A11, SLC7A4, SLCO2B1, SMCHD1, SND1, SNRPB, SPAG5, SPATA31D1, SPEF2, SPEG, SPRY1, SPTBN5, SRRM3, SSH3, STARD3, STXBP4, SUN2, SURF6, SYCE1, SYDE2, SYNE3, TAS2R39, TBC1D1, TBC1D10A, TBC1D31, TBL1X, TBX10, TBX18, TCEAL6, TEKT3, THAP8, THBS2, THSD1, TMEM130, TMEM141, TMEM37, TMPRSS4, TNR, TOP1, TOP1MT, TPCN2, TPTE2, TRIL, TRIM36, TRIM66, TRIM74, TRO, TRPV3, TTN, TUBG2, TUBGCP6, UBE2Q1, UGT1A4, ULK4, UNC93B1, URI1, USF3, USH2A, VCX3A, VEPH1, VPS13B, VPS13C, WDR6, WDR90, WWC1, ZAN, ZDHHC1, ZDHHC13, ZDHHC4, ZFHX3, ZFP36, ZMIZ1, ZMYND12, ZNF175, ZNF2, ZNF208, ZNF266, ZNF276, ZNF287, ZNF324, ZNF366, ZNF595, ZNF623, ZNF626, ZNF655, ZNF717, ZNF814, ZNF880, ZNF98, ZPR1
